Gene lists read by software from the paper's tables and supplementary files (Rummagene). Names were converted to human gene symbols, whatever the organism studied; row order is not kept.

Genes (94): ABCA1, ARFGAP3, ATP6V1C1, ATP8B1, BARD1, BTRC, CAND1, CBLB, CCDC192, CDH13, COL4A3, CPT1A, CTIF, CTNND2, DIP2B, DYTN, EHBP1, EIF3E, ELAPOR2, EMC2, ENTHD1, EPHA6, EXOC4, FBLN5, FSHB, FSTL4, GLI3, GNG7, GPC6, GRK5, GRM8, HEATR5A, HIBADH, HMGA2, HSPA4, ICA1, ITFG1, KIF21A, KIT, KLF10, KLHL29, LGR5, LIFR, LRRK1, MAP3K13, MCPH1, MED27, MEI4, MMD2, MMP16, MOXD1, NEGR1, NPAS3, NTRK2, NXPE4, ODAD2, ODAM, PCDH15, PLEKHF2, PPM1A, PPM1L, PPP3CA, QTGAL, R3HCC1L, RELCH, RIMBP2, SHC3, SLC15A5, SLC2A13, SNX29, SORCS3, SPHKAP, SPICE1, SPOCK1, STK35, SUFU, SULT1B1, TBC1D32, THSD7B, TMEM117, TMEM51, TSPAN8, TSPAN9, TTC23, TTC28, UGP2, UNC13C, VGLL4, VPS13B, VPS41, WDR41, XPR1, YJU2B, ZNF557
Column: 12711_2023_861_MOESM5_ESM.xlsx-European_Bos_taurus_S1-Unnamed_6
Caption: We also grouped nearby SCV (within **5**)  Additional file 5: Table S5. Regions of restricted introgression grouped by cline centre cluster. Regions of restricted introgression grouped by cline centre cluster for the European Bos taurus S1 approach (a) and for the African Bos taurus S1 approach (b)

Genes (56): ATP8B1, CA10, CALN1, CCDC141, CCDC192, CDH6, CLASP1, CLDN14, COL4A3, CRPPA, DGKB, DISP1, DYTN, EFEMP1, EIF3E, EMC2, ENTHD1, EPHA6, EXOC4, GPC6, GPR37, GRM8, HIBADH, HMGA2, ICA1, KIT, KLF10, LSM14A, MACROH2A1, MAP6, MEI4, MMP16, NPAS3, NUBPL, NXPE4, OLIG3, PCDH15, PLPPR5, PPP3CA, RAB21, RXFP2, SCMH1, SEPTIN10, SHC3, SLC4A10, SNX29, SORCS3, STK32B, TBC1D32, TECTB, TMCC3, TRMT6, TSPAN9, VEPH1, VPS13B, YBX3
Column: 12711_2023_861_MOESM5_ESM.xlsx-African_Bos_taurus_S1-Unnamed_6

Genes (103): ABCA1, ATP6V1C1, ATP8B1, BARD1, CAND1, CBLB, CCDC192, CCDC88A, CDH13, CELF2, CHSY1, COL4A3, CPO, CPT1A, CTIF, CTNND2, DGKB, DIP2B, DYTN, EHBP1, ELAPOR2, ENTHD1, EPHA6, ERC2, EXOC4, FBLN5, FSHB, FSTL4, GLI3, GNG7, GPC6, GRK5, GRM8, HAL, HIBADH, HMGA2, HSPA4, ICA1, ITFG1, KIF21A, KIT, KLF10, KLHL29, LGR5, LRRK1, MAP3K13, MCPH1, MED27, MEI4, MMD2, MMP16, MOXD1, NEGR1, NELL2, NPAS3, NTRK2, NXPE4, ODAD2, ODAM, PCDH15, PLEKHF2, PLPPR5, POSTN, PPM1A, PPM1L, PPP3CA, QTGAL, R3HCC1L, RELCH, RNF150, SHC3, SLC15A5, SLC2A13, SLC4A8, SNX29, SORCS3, SPATA16, SPHKAP, SPICE1, SPOCK1, STK35, SUFU, SULT1B1, SYNDIG1L, TBC1D15, TBC1D32, THBS1, THSD7B, TMCC1, TMEM117, TSPAN8, TSPAN9, TTC28, UGP2, UNC13C, VEPH1, VPS13B, VPS41, WDR41, WDR7, XPR1, YJU2B, ZNF84
Column: 12711_2023_861_MOESM3_ESM.xlsx-European_Bos_taurus_S1_approach-Unnamed_7
Caption: restricted introgression regions where variants were within 50 kb of each other. We identified **3**  Additional file 3: Table S3. Regions of restricted introgression. Regions of restricted introgression for the European taurine S1 approach (a) and for the African taurine S1 approach (b)

Genes (60): ATP8B1, BBS9, CA10, CALN1, CCDC141, CCDC192, CDH6, CLASP1, CLDN14, COL4A3, CRPPA, DGKB, DISP1, DYTN, EFEMP1, ENTHD1, EPHA6, EXOC4, GPC6, GPR37, GRM8, HIBADH, HMGA2, ICA1, KIT, KLF10, LIFR, LSM14A, MACROH2A1, MAP6, MEI4, MMD2, MMP16, NPAS3, NUBPL, NXPE4, OLIG3, PCDH15, PLD1, PLPPR5, PPP3CA, RAB21, RXFP2, SCMH1, SEPTIN10, SHC3, SLC4A10, SNX29, SORCS3, STK32B, TBC1D32, TECTB, TMCC3, TMEM117, TNR, TRMT6, TSEN2, TSPAN9, VEPH1, VPS13B
Column: 12711_2023_861_MOESM3_ESM.xlsx-African_Bos_taurus_S1_approach-Unnamed_7

Paper: PMC10722721
